Gene lists read by software from the paper's tables and supplementary files (Rummagene). Names were converted to human gene symbols, whatever the organism studied; row order is not kept.

Genes (35): HLA-DPA1 VARS2 VDR POU5F1 HLA-B HLA-DOA MX1 POLR1H HLA-DQB2 HLA-DQA2 HLA-C IL18 IL12B ESR1 TCF19 NOTCH4 MIF STAT4 IFNLR1 ACP7 CEMIP2 KIF1B SLC10A1 CTLA4 SOCS3 HLA-DRB1 UBE2L3 HLA-DPB1 EHMT2 NLRX1 CD40 HLA-DQB1 CFB SPP1 CCL2
Column: fgene-10-00696.nxml--Category
Caption: cotransporting polypeptide (NTCP), have been found to influence the outcome of HBV infection ( **Table 2**)  Host genetic factors associated with chronic HBV infectionIHLA-DPA1HLA-DPB1HLA-DQHLA-DQB1HLA-DQB2HLA-DRB1CytokinesIL-18IFN-γTNF-αChemokinesTLRsMicroRNAsmiR-122miR-196a-2miR-let-7cOthersNTCPSTAT4TCF19VDRIIHLA-BHLA-CHLA-DOAHLA-DPHLA-DQA2HLA-DPA1/DPB1HLA-DP/DQHLA-JIL-12BIL-16IL-21IFN-α2IFN-αR2IFNLR1IFN-γR1IFN-γR2TGF-αTLR-9miR-101-2miR-219-1miR-323bmiR-423miR-492CD40CFBCTLA-4EHMT2ESR1IFN4/HLA-DQINST10KIF1BMCP1MIFMxAMX1NF-κBNLRX1NOTCH4OCT4PAPLSOCS3SPP1TMEM2TMEM2/IFNA2/NLRX1/C2UBE2L3VARS2ZNRD1

Genes (20): HLA-C APOBEC3B CLEC4M CD274 IL4 CXCL13 UBE2L3 CD40 LTBR TNFSF14 CD209 LTA PDCD1 HLA-DPB1 CD40LG HLA-DRB1 IL10 TLR4 SLC10A1 CXCR5
Column: Table_3.doc-0-Genes
Caption: 2015b; Wan et al., 2016; Liu et al., 2018c; Gao et al., 2015b ( **Table S3**)  Click here for additional data file

Paper: PMC6702792
